Source: Rummagene, which extracts columns of genes from supplementary tables. Genes are given as human symbols even where the study used another organism, and not in the table's order.

Genes (5): POLE CREBBP ATM TERT CDKN1C
Column: ijms-22-05484.nxml--Gene
Caption: genes that were absent or present with an MAF < 0.01 in population databases (**Table 3**)  List of genes presenting germline variants in patient’s gDNAPOLECDKN1CTERTATMCREBBP

Paper: PMC8196948
